Source: Rummagene, which extracts columns of genes from supplementary tables. Genes are given as human symbols even where the study used another organism, and not in the table's order.

Genes (30): CD8B, TRABD2A, LEF1, CHMP7, LYAR, FHIT, KLRG1, NRCAM, CCR7, CD8A, MVB12B, APOBEC3H, ABLIM1, CXCR6, GZMK, STYK1, LRRN3, CYB561, GZMH, EDAR, KIAA1671, RAB11FIP5, DACT1, EOMES, LAG3, NCALD, ZNF683, CD2, BACH2, ZNF365
Column: 13059_2021_2585_MOESM4_ESM.xlsx-cis-meQTLs_with_trans-eQTLs-This_table_shows_the_9_clock_CpGs_which_were_driven_by_a_cis-meQTLs_that_was_also_a_trans-eQTL_for_one_or_more_trans-genes
Caption: (QTL) resources, the first containing methylation-QTLs (meQTLs) [23], and the second containing expression-QTLs (eQTLs) [2**4**]  Additional file 4: Table S3. Overlap between meQTLs affecting clock CpG DNAm and eQTLs affecting trans-gene expression

Genes (31): NRCAM, FHIT, RAB11FIP5, CYB561, NCALD, DACT1, LYAR, LEF1, EDAR, KIAA1671, GZMH, MVB12B, MMP28, ZNF365, GZMK, TRABD2A, LRRN3, ABLIM1, EOMES, APOBEC3H, LAG3, STYK1, CHMP7, CCR7, BACH2, KLRG1, ZNF683, CD2, CXCR6, CD8B, CD8A
Column: 13059_2021_2585_MOESM4_ESM.xlsx-cis-meQTLs_with_trans-eQTLs-Unnamed_1

Genes (129): ABLIM1, LGALS1, GPR146, LDHD, SLFN12L, EVA1C, RPS6KL1, LAG3, PTCH1, LTBP3, PARP3, NEFH, HSD3B7, CHI3L2, CD34, EDARADD, RASSF4, SPATA20, CD248, LYPD6B, TRIM47, DHCR24, HSD17B14, POU5F1, PDCD6IP, ANKRD55, SLC25A29, ZFP57, PPFIBP2, IMPA1, HOXC4, TMEM204, CAPN2, PDCD1LG2, PRKCA, STING1, GALC, LOXL2, TBKBP1, BAIAP2L1, GLO1, NUP210L, ZNF518B, COL5A3, CPA5, CXXC5, GSTM3, OSGIN1, L3MBTL4, CTSF, MGAT5, UBA7, TRPM4, ACAT2, EPHX2, EVC, TMEM121B, LLGL2, IL18BP, SPAG6, CA2, SEC31B, CDHR1, RFT1, ENO2, EIF4E3, MRGPRE, SAMD10, SRGAP3, ZNF597, WHRN, CTC1, SARDH, FLNB, LPCAT1, TTC16, ECHDC2, SP140, TRIOBP, GLI3, CDK14, NINL, TFAP2E, WARS1, LBX2, HLA-DOB, ARHGEF10, CASP10, CHPT1, NEK11, DNTT, WRAP73, SNX8, CNOT12, FAM50B, TUBA1C, HLCS, FAM111B, AHRR, TXNDC15, CD79A, PRR16, PLD6, RPL3L, CHST12, PODXL2, SNAPC2, ME3, PIEZO1, FIRRM, PLD2, ZBTB38, BIK, RGCC, LPAR6, TBCD, YPEL1, DCHS1, AP3B2, SORCS2, DOK4, TNF, PAWR, OTUD7A, XPNPEP1, PPFIA1, TFR2, BAIAP3, ZIK1
Column: 13059_2021_2585_MOESM2_ESM.xlsx-cis-associations_per_CpG-Unnamed_6
Caption: of at least 1 gene in cis, with only minor differences between clocks (Fig. **2**)  Additional file 2: Table S1. All associations between clock CpG methylation and expression of genes in cis and in trans as identified by the regression analysis

Genes (130): NUP210L, TUBA1C, UBA7, CTSF, PTCH1, LPAR6, ZIK1, FAM50B, LOXL2, CASP10, PODXL2, GPR146, DNTT, WHRN, TRPM4, CXXC5, TMEM121B, SPAG6, PPFIA1, CAPN2, ZFP57, XPNPEP1, ZNF597, YPEL1, GSTM3, ABLIM1, SNX8, LPCAT1, ANKRD55, ENO2, HOXC4, AP3B2, TRIM47, HSD17B14, BAIAP3, TFR2, CD248, CTC1, WRAP73, SRGAP3, DCHS1, SEC31B, CD79A, HLA-DOB, ZNF518B, RFT1, RASSF4, NEK11, PLD6, RGCC, RPL3L, PRR16, BAIAP2L1, RPS6KL1, MRGPRE, FLNB, PARP3, EPHX2, TTC16, IMPA1, CPA5, SPATA20, CHI3L2, PDCD6IP, CHST12, PLD2, STING1, LYPD6B, DOK4, POU5F1, LBX2, FAM111B, LTBP3, TBKBP1, ME3, L3MBTL4, SLC25A29, FIRRM, IL18BP, EIF4E3, CA2, ARHGEF10, SAMD10, TRIOBP, PAWR, DHCR24, CDK14, GLO1, CHPT1, CNOT12, OSGIN1, AHRR, GLI3, SP140, CD34, CDHR1, EDARADD, MGAT5, WARS1, PDCD1LG2, PRKCA, ACAT2, TNF, TXNDC15, LLGL2, ECHDC2, HLCS, SLFN12L, PIEZO1, OTUD7A, SNAPC2, TBCD, GALC, SORCS2, PPFIBP2, TMEM204, LAG3, NEFH, HSD3B7, EVC, LDHD, EVA1C, LGALS1, NINL, SCO2, SARDH, BIK, COL5A3, TFAP2E, ZBTB38
Column: 13059_2021_2585_MOESM2_ESM.xlsx-cis-associations_per_CpG-Unnamed_7

Paper: PMC8759260
